Paper: PMC12757105
Gene lists read by software from the paper's tables and supplementary files (Rummagene). Names were converted to human gene symbols, whatever the organism studied; row order is not kept.

Column: Table1.xlsx-Sheet1-Unnamed_3
Genes (10): MUTYH, KRAS, RPP30, NRAS, FBXW7, PIK3CA, ARID1A, BRAF, CTNNB1, APC
